Paper: PMC9202348
Gene lists read by software from the paper's tables and supplementary files (Rummagene). Names were converted to human gene symbols, whatever the organism studied; row order is not kept.

Column: fneur-13-889746.nxml--Unnamed_0
Caption: factor (VEGF), and a significant decrease in IL-7, intercellular adhesion molecule (ICAM)-1, and CCL-11 (**Table 3**)  Detected circulating concentration of identified biomarkersMean ±SD, pg/mlUp regulatedBDNFCCL-24IL-6IL-10IL-18VEGFDown regulatedIL-7ICAM-1CCL-11
Genes (7): IL10 IL6 BDNF VEGFA ICAM1 IL18 IL7
